Paper: PMC13614984
Source: Rummagene, which extracts columns of genes from supplementary tables. Genes are given as human symbols even where the study used another organism, and not in the table's order.

Column: 12035_2026_6130_MOESM1_ESM.pdf-5-IL-12_p70
Genes (6): IL4, IL17A, IL13, IL3, IL2, IL15

Column: 12035_2026_6130_MOESM1_ESM.pdf-13-Unnamed_0
Genes (9): IL4, IL6, CCL2, IL7, IL2, IL9, CXCL10, IL3, IL5

Column: 12035_2026_6130_MOESM1_ESM.pdf-17-IL-12_p70
Genes (13): IL9, IL6, IL3, CCL2, IL5, IL15, IL7, IL17A, CXCL10, IL2, IL13, CCL7, IL4

Column: 12035_2026_6130_MOESM1_ESM.pdf-21-Unnamed_0
Genes (5): IL5, IL3, IL4, IL15, IL2

Column: 12035_2026_6130_MOESM1_ESM.pdf-22-Unnamed_0
Genes (6): MMP9, IL9, MIF, TNFSF14, MPO, NCAM1
